Source: Rummagene, which extracts columns of genes from supplementary tables. Genes are given as human symbols even where the study used another organism, and not in the table's order.

Genes (244): CCDC188, FAM161B, ZXDB, SIRAL2, DHRS11, EGLN2, USP10, CCDC62, CDIP1, C2CD5, SLC37A4, OPCML, NAPA, ZNF233, TP53AIP1, POLD3, EPOP, FAM110A, ACE, PTPRR, DUSP5, ZNF324B, TMEM62, MAP2K4, ZNF174, P2RX5, SYT7, SNAP29, PMEPA1, TMEM272, SIN3B, FBXL19, PLD3, BCL7A, PNMA3, CAMKK1, SSTR1, PIWIL4, DHPS, SEZ6, PGBD4, TXNDC16, CDKN2D, SCRT2, SLC12A5, ZNF540, HSP90B1, ZCCHC12, ZSWIM3, SLC39A6, MED9, UBE2O, DACH1, NIPSNAP1, R3HDM4, LYSMD4, SLC16A2, FLOT2, CHRDL2, SYT5, FBXL20, CRK, RGS6, C19orf12, CDC6, FANCM, SLC26A11, PRMT5, SARM1, GPR12, COPB1, TNK1, CA10, GPR19, RAPGEFL1, ATP6AP1, USP12, TEDC2, KLK10, MADD, LILRB5, TUBA8, LTBP2, TBCD, VSTM2L, LYSMD2, CTR9, FAM219B, STRC, TESC, UBQLN2, BTBD6, KCNAB3, FEN1, PRRT2, CEP76, ZNF14, NANP, LRFN3, EIF3C, OSBPL8, CARMIL3, RBM12, PPP5C, VSTM5, NOS2, ASB8, CADM1, ZNF335, MIEF1, OSBP2, SPRYD3, CPT1C, TTLL1, SLC7A6, RIOX1, CACNG4, PPP1R16B, SYAP1, SPATA2, ADSL, ARHGEF17, TM7SF3, PRDM4, DCC, SPIN3, ZNF287, CLDN6, EID2B, CABLES2, TMSB15A, GPR83, PHKB, WDR76, PTGIS, PANX2, AKAP8, GEMIN4, BRI3BP, RPRML, AP3D1, NSF, ADAM11, RAB40B, ST13, VPS35, TDRD9, TAF4B, KLHL33, TLE5, ANAPC7, AMN1, STRN3, ARHGAP36, LIN7A, MXRA7, KRABD4, LDAF1, RILP, PTCHD1, ZNF208, GDPGP1, KCNA5, EXOSC6, CLTC, KLHL22, PEAK1, TCF25, IGF1, EIF1AX, PNCK, MAPRE2, ASPG, FSCN2, KLHDC2, LSM14B, RAD23A, GPC3, GDAP1L1, GABPB1, FRAT2, PPP1R37, DHX40, TCP10L, PRKACA, ZFP1, SPIN2B, CDKL1, LRRC49, CA4, PWWP3B, ZNF41, USP47, TSPOAP1, BMAL2, RPS6KA4, ARHGEF25, DGKE, JPH3, IRGQ, LRRC4B, CDC25B, ATP6V0D1, SLC7A8, ZNF582, ANKS1B, SLC25A17, NETO1, PIF1, BRSK1, NF1, SAMD14, ANKEF1, U2AF1, CSTPP1, ARHGDIA, ZFP90, KCNJ4, PGAP6, PDGFD, EFTUD2, AREL1, SIRPA, CPLX3, ZNF711, TMEM74B, CDON, SIM2, REPS2, FZR1, BAHD1, ARMCX5, ADAM20, MOV10L1, DDA1, TLCD3B, ZNF574, AMN, SYT3, CEP170B, DGCR2, CARMIL2, SCARB1, TBKBP1
Column: elife-70779-fig8-data2.xlsx-Raw_enrichment_results-Unnamed_798
Caption: of the adjusted p-value of each term. See also Figure 8—source data 1 and **Figure 8—source data 2**  Enrichment results of the genes in the consensus module (colored ‘turquoise’)

Genes (244): ADAT1, KLK10, CRIP2, BICD1, RANGAP1, ZNF213, NKPD1, KLHL42, NEUROD2, HLCS, MRM1, ZNF324, GDI1, PPP1R9B, RBM20, MBD2, PDCD7, PNCK, ZNF668, CLTC, HS6ST2, UNC13A, PANK2, YIPF2, COQ6, FAM110A, ESRRB, ZSWIM9, AACS, GNA11, ADSL, EEF2K, NPEPPS, BOLA2, LTBP4, ZNF597, CDKN1B, NLK, FAM168A, LINGO1, CDH24, NRXN2, OCEL1, XRRA1, EPS15L1, B4GALT5, SYN1, STK26, SMPD3, SYNE4, ALOX12B, TMEM179, GID8, NPTXR, FMNL1, PDZD4, ATP2A3, RADX, BCAS4, DAGLA, TBC1D24, RPP25, RRP12, ORC6, EIF4G2, FAABTP, MAST1, ARHGEF9, DENND6B, PPP1R3E, PTGR3, AARS1, SLC32A1, GIT1, MOCOS, MDGA2, LINGO3, CLTCL1, MCTS2, RTN4RL1, CCNE1, MED6, GPR137C, CTSA, DEDD2, USP12, ACOT9, IL11, DKK3, ATP7B, NHS, KRT23, STK35, MZT1, SYT1, PARD6A, DHRS13, SORD, KISS1R, CELF5, ZNF91, ASPG, MGRN1, PLD6, TMEM191B, SLC43A2, VPS26B, CAMKK1, UBE2L3, SLC25A17, KCNH6, CDH22, FITM2, PNMA8C, PVR, UNC45A, PIP5K1C, VCPKMT, GTSE1, UNC119, ARHGDIA, GLT8D2, PPM1E, RAB11FIP3, WNT3, CARMIL2, POLR2A, SEC23A, SEH1L, PIWIL4, RAB22A, NACC1, RASL11A, TOP1, TTLL12, AP2A1, WSCD2, CCNDBP1, ATP1A3, B3GNT4, CDC6, ISM1, TP53RK, AMER1, MFSD11, PPFIA2, GP6, HEXIM1, DRG1, PPP6R1, SLC39A6, RPUSD4, MC1R, NAP1L3, SHANK1, CKMT1A, ACYP1, PIP4K2B, HPRT1, CCDC184, LBHD2, ARSG, GPRASP2, ZNF526, ADGRL1, ACTR6, CRK, SPIN3, N4BP1, TMOD2, AKAP1, BCAS3, APPBP2, HYOU1, GPN3, LRRC37B, CCDC32, ACP2, PTCHD1, SESN3, PPP2R1A, TOM1L1, RLIM, CYGB, NF2, SLC9A7, RTN4R, KLHDC4, DYRK1B, SYNJ1, FBXO21, NT5DC3, THAP10, RAI1, CALCA, PHF20, GRIA4, SLC12A6, CD27, INCENP, KCNN4, KIAA0513, RRP1B, RAB9B, ZNF682, SNPH, DCAF4, IGFBP6, PANX1, DMXL2, TBCD, ENDOV, KLK5, CHRDL2, ZPR1, KCTD1, AHNAK2, MAPK3, MAFG, ARHGAP44, ULK3, MRPL10, AP4S1, ABCB9, MED21, BRI3BP, QTGAL, ATL1, CDIPT, SS18L1, ST13, CERS3, ACBD4, RSPO4, DCAF11, CELF1, PGRMC1, BCAT1, PRDM10, PI4KA, ZNF219, ZNF470, TANGO6, ACOT4
Column: elife-70779-fig8-data2.xlsx-Raw_enrichment_results-Unnamed_799
Caption: of the adjusted p-value of each term. See also Figure 8—source data 1 and **Figure 8—source data 2**  Enrichment results of the genes in the consensus module (colored ‘turquoise’)

Genes (245): INTS5, PIGS, CNTN5, SMIM17, MATK, TMPRSS9, ZNF335, EGLN2, CBX6, ACAD8, SYNDIG1L, FAM234B, RDH13, RASGRP2, PDK3, ELAC2, B4GALNT1, NPEPPS, RAI2, LPCAT4, UBE2G1, ATF5, HS6ST2, CALR, SLC1A6, TSHZ3, NPTX1, FLCN, EXOSC1, IFNAR1, DENR, ZNF626, FZR1, SLC6A15, MOSPD1, DNAJB7, MYADML2, SCML2, ALKBH6, PARPBP, C17orf75, GDPD1, TMEM74B, KANSL2, SIPA1L3, CALCOCO1, L1CAM, TXNRD1, PRSS8, SLC7A8, ELK1, MADD, ZNF675, VAMP1, MAP3K14, TTC9, ACOT9, CCDC157, ZFYVE1, GNPNAT1, HEXIM2, NLRC3, MAP3K10, ZSCAN29, BCAS4, VAPB, CABLES2, TMEM97, MPPED1, RANGAP1, JMJD6, PNPO, RCCD1, TUBB3, TPX2, RAB6A, EIF5, TASP1, HSP90B1, NEU3, VPS11, VAT1L, BBIP1, RASL11A, GSK3A, VAC14, IPO4, SCAMP5, ZCCHC18, WDR76, LIN7A, KPNB1, SPIN2B, CTU2, KCNB1, NR2E3, TLK2, GID4, CDR2, XYLT2, DIAPH2, CILP, RNF24, CELF5, KRAS, DNASE1L1, SENP3, ADAMTS8, SUPT16H, PNMA8B, FHOD3, TSPOAP1, BMAL2, SART3, CDK16, TRHDE, SEZ6L2, ASB7, FEN1, CBLN1, JAG2, KRT17, TMEM132C, RSPO4, ZC3H7B, TP53RK, PNMA1, NKRF, SRP54, SLC35E1, UBE2S, GPR83, SULT1A4, KLF5, RPRML, ATP6V0C, GLYR1, FLT3, EPB41L1, KLHDC2, LYSMD2, MARK4, ZNF473, ZNF263, SEPTIN5, TMEM143, PISD, SCARF2, PITPNM2, DUSP14, SBF1, CERK, FXYD6, SSTR2, ESRRB, ALOXE3, HAS3, GPC3, PARD6A, NIN, TEDC1, TMEM132B, SLC22A17, ABHD8, ATL1, TIMM29, ZNF610, PKIG, TEF, SIRPA, SEZ6, INSC, PTHLH, QTGAL, DYRK1A, ACTR5, CFAP119, CDH3, PTPRT, CEP170B, CDH2, CA4, IER2, MICAL2, RNF128, TRAPPC6B, SHF, TMEM179, KLK5, ASB12, KBTBD4, DNAJA4, SESN3, PIGQ, ALG11, NOP56, MSANTD4, NEDD4L, FAM216A, LEO1, UBL4A, RPP25, BRSK1, PPP6R2, SNAP29, NOS1, PGAP3, KLK10, GRIK5, MGAT5B, MOCOS, ZNF222, SRPRA, ITFG1, ZBTB45, ADNP, IRF2BPL, RPUSD2, PDXK, GALNT18, ZNF615, DGCR6, GSE1, LASP1, DNM1L, POLR2E, HEXIM1, EDC4, NEXMIF, SLC6A4, DPH1, AKAIN1, CCDC47, HLF, ZNF526, AMER1, TOMM40, GALR1, RNMT, MAP1S, GPRASP3, RILP, YPEL1, CHRNA4, XRRA1
Column: elife-70779-fig8-data2.xlsx-Raw_enrichment_results-Unnamed_800
Caption: of the adjusted p-value of each term. See also Figure 8—source data 1 and **Figure 8—source data 2**  Enrichment results of the genes in the consensus module (colored ‘turquoise’)

Genes (248): B4GALT6, ZNF385C, CDT1, RAD23A, MSL1, DGCR2, NPIPB12, ANKRD27, ACE, FMNL1, MARCHF9, ZNF529, CACNB1, SACK1D, DNASE1L1, NDUFAF5, DPF1, HEXIM2, OPCML, ADNP, RAB40C, TBC1D8B, UCHL3, GNRH2, TM2D3, SYNGR4, IFFO1, DDA1, MAPK1, BAIAP2, SPNS2, GJD2, INSM2, FAM222B, SENP8, MAGEE2, ZNF528, RAD51, MAZ, MC4R, MAP4K2, PRC1, CANT1, FHOD3, CYB561, RAI1, REM2, CSDC2, APPBP2, NEU3, SNPH, IL11, ZNF180, IGF1, TRIM72, AKAP8, P2RX6, GART, CNTN5, SPATA2, HAP1, MED21, LRRC37B, TUBGCP4, PHOSPHO1, ABCB9, LBHD1, POLR1G, PRDM15, LPIN2, GFOD2, CRABP1, PPTC7, RIMS4, GATD3, SGSM2, CSNK2A3, EID3, ATXN7L3B, GLT8D2, AP1G2, RIOX1, SLX4, TOX3, ZNF574, ZNF835, MMD, CDKL5, CIPC, HACD3, YPEL2, BMAL1, XK, CBARP, DIRAS1, LONP2, TMOD2, CIC, STK35, KPNB1, GIT1, CEP170B, EEF1A2, VCPKMT, NCR3LG1, GNAS, B3GAT1, EPB41L3, NTS, TMEM74B, PPP1R3E, CELF4, MED26, INSL3, LRRC37A3, TANGO6, RFC5, KBTBD4, TBC1D3L, ZG16B, CACNB3, FTSJ1, RAB37, PTPRA, MMS19, TRPC6, ZC4H2, TPBGL, KLHL42, PPME1, KCNG2, ZFR2, ZNF610, MTUS2, LTBP2, TEF, TAFA5, BEX1, RANGAP1, GMPR2, CRHR1, TRIM69, XKR7, SULT4A1, FBXL19, PIWIL4, RNF215, GARIN5A, CDYL2, RPA1, UTP14C, KCTD13, TTC9B, SCN4B, TSPAN19, SMARCA4, CBX5, FBXO33, PPP2R1A, KBTBD3, SRSF6, TIGD7, CCDC91, FOXRED1, CYP2A7, B3GALT5, MAP3K9, CDH22, B4GALT5, ABHD12B, SP6, DACT3, KCNG1, SARM1, CDK5R1, YARS2, CHRNA4, NAGPA, DLGAP4, HPRT1, SCML2, CBX7, HS3ST3B1, DEPDC5, SEPTIN6, ZNF681, SHANK3, ZNF410, PCDH19, KLHL22, TRMT61A, DPAGT1, BMP4, NRSN2, CHTF8, ADRA1D, ZNF628, GRIN2B, FBXO22, ZXDB, CACNA1A, BCL2L10, KLK7, INCENP, ARVCF, PTGIS, GLT1D1, RTL8B, DEF8, HS3ST2, FLT3, NOTUM, FZR1, EPN3, AFG2B, DDX28, IRF2BPL, EPS8L1, RTL8C, ASB12, VMA12, C16orf95, AHNAK2, CLPTM1, TMEM132C, MTRFR, NUDT14, USP11, MFSD12, VAMP2, SCN4A, ZNF519, CORO1C, FXR2, PPM1E, MFSD11, GDI1, CALB2, G6PD, NIPA2, SCAMP5, NIN, ZNF66, FAM180B, SHOC2, DRG2, TM7SF3, EIF2S3
Column: elife-70779-fig8-data2.xlsx-Raw_enrichment_results-Unnamed_801
Caption: of the adjusted p-value of each term. See also Figure 8—source data 1 and **Figure 8—source data 2**  Enrichment results of the genes in the consensus module (colored ‘turquoise’)

Genes (248): TPBGL, GPR179, IKBKG, SLC5A3, CHRNA5, RALGAPA1, TRAP1, ZNF28, SNPH, DOC2A, ABHD8, PRRT2, PKP2, ASIC2, TP53RK, N4BP1, TRPC6, ALG12, ZC3H7B, TM9SF4, ARK2C, KLK5, AR, PTPRM, PTHLH, CEP126, CIPC, SLC9A6, ESRP2, PHLPP2, TDRD12, SLC37A1, STAC2, DESI1, ARHGDIG, SVOP, FOSB, PFAS, STMN3, EDN3, TMEM266, TIRAP, SLC7A1, PRPS1, PRNP, SYT5, SMIM10L2B, DYNLT3, RTN4RL2, FBXO31, EFNA2, ZNF280B, NECAB2, ZNF749, ALG1, SUGT1, CRHR1, IQSEC3, MTRFR, MAPK6, NACC1, HAS1, GAREM1, RND1, TMTC1, RAPGEFL1, FLYWCH1, SPC24, CCDC106, ACLY, L3MBTL1, P4HA3, LRRC4B, UBE2S, KCNC2, PNPLA5, ZNF556, INTS5, SLC66A2, RAC3, KCNN1, TP53BP1, CYP27B1, PLD3, DRG2, RELCH, TRPM2, STX1B, MYBBP1A, KLHL42, CSDC2, ZC3H12B, MNT, RGS9, YWHAB, BTBD10, NOP9, SULT2B1, VPS33B, ACYP1, ZNF567, MED21, ESYT1, KCNJ11, RHBDL1, ZSWIM4, SEPTIN5, ZNF726, ACE, ATCAY, LRFN5, TRIM9, CBX8, UBL4A, PPP2R5B, BTBD6, AP1M1, TOP1, CELF4, RGS6, FKBP1A, JPH4, GLT1D1, TXNDC16, UPF3B, THAP11, PNPO, SLC6A4, HAS3, PAFAH1B3, SORD, RPGRIP1L, GDI1, LZTS3, LRRC37A, ZNF430, FADS6, PVALEF, KCNAB3, CBFA2T3, EPB41L3, PIP5K1C, SPATA2, SLC30A4, FRMPD3, BAG5, CDKN3, B4GALT5, PRDM15, NDRG3, NXPH3, BCAS3, CDKL1, TUBGCP5, PYDC1, ZDHHC22, CLTC, TRIB3, RBM23, CCDC188, CDIN1, MLX, SYNGR1, PIANP, TMC2, SBNO1, WSB2, CACNA1G, MTUS2, MACROD2, DEDD2, RTN4RL1, GCHFR, PI4KA, ESCO1, KRABD4, STRN4, PORCN, CARMIL3, PDHA1, KCNH6, AASDHPPT, PPP1R37, TBKBP1, NALF2, LRRN4CL, EARS2, ANKRD2, TOMM40, MPZL3, SEC14L4, TMEM145, CUX2, TCEAL1, KITLG, PARP6, YWHAH, GGN, ATRX, TMEM132D, KCNQ2, TXNRD1, MFSD12, DGKE, RHOT1, JAG2, TRIM37, MAP2K1, H4C16, SESN3, ADRA2A, USP47, FAM180B, AHNAK2, RTL8C, COQ6, ADNP, VPS26B, ZNF41, NT5DC3, KLHL35, MRPL10, PNMA1, ALKBH5, UNC119, CSTF2, PLCXD1, CDKL5, SLC22A17, FLOT2, GNB5, GTPBP3, TTC19, ATP9A, ARHGEF9, B9D2, LMO7, ZNF528, ACOT4, FBXO22, ZNF174, UTP4, TK1, NOPCHAP1, SLC7A4, MEI1, C2CD2L, FMNL1
Column: elife-70779-fig8-data2.xlsx-Raw_enrichment_results-Unnamed_802
Caption: of the adjusted p-value of each term. See also Figure 8—source data 1 and **Figure 8—source data 2**  Enrichment results of the genes in the consensus module (colored ‘turquoise’)

Genes (250): SGSM2, AMER1, DDX55, GPATCH1, SLC7A1, ZNF829, SIRPA, AP1G2, DUS1L, ZNF468, ST8SIA5, EEF2, ZNF385C, SHANK1, SMIM10L2B, MIEF2, FLRT3, ADCY9, KREMEN2, PPP1R13B, OSBPL8, FKRP, TIMM8A, TTC36, KLHL35, TEF, CNTN5, MAP6, CLPTM1, NRG4, TAOK3, CYP24A1, BRAP, CKMT1B, MYCBP2, ZNF714, ASMTL, GIT1, MBTPS1, MORN4, FAM117A, ESRRB, UBL3, NIP7, ATP2B1, ZNF821, SNAP29, SPATA2, SREBF2, ZNF778, POLR3B, DCAF11, WIPF2, KIF21A, SPTBN4, NYNRIN, WDR24, CHTF8, PGK1, PNPLA3, CELF6, MAST3, SLC9A7, ZNF649, HINFP, NECAB3, RAB3D, SLC35D4, JPH3, VSTM2B, ATP1A3, SEZ6L2, GDPD1, FKBP11, NUDT4, CHRNA3, METTL1, DSN1, NOL4, ARK2C, RAB12, TANGO2, PTPRA, PGM2L1, CHAF1B, PPP6R1, RBFA, SLC37A1, KCNH6, PIGS, RTN2, KCTD2, SOCS7, PIP5K1C, ZNF772, SUMO3, TOX3, TNFRSF11A, SULF2, TMEM63C, RERG, ZNF597, APC2, ZNF28, METTL2A, COPB1, SV2B, UBL4A, GLTPD2, CAPRIN2, RETREG3, UNC13A, TMEM191C, PRR15L, C1QTNF4, CCDC47, FBXL20, MRPL10, FANCM, DCAF4, FSCN2, ERC1, SP6, TMEM200C, ZWILCH, MPP1, GPR137C, SLC9A6, RNF113A, RTN4R, LRRC37A2, VTI1A, PALM3, G6PD, ANKRD52, CA4, MATK, TOX2, TMEM132E, TMEM132D, DKK3, SYN1, CSNK2A1, DUOX2, DDRGK1, NUDT14, C19orf12, PRPS1, LBHD1, CA10, EEF1A2, PEAK1, DNAJC5, CNMD, AR, LRRC37B, ZNF410, SEC14L6, BSCL2, TSC22D3, PNMA1, RANGRF, C17orf75, CENPV, RS1, CRIP2, CA11, THYN1, MOCS3, ZNF843, P2RX5, PTMS, ALOX15, MGAT3, EBP, RBFOX1, GCH1, KIRREL3, BCL2L10, EDC4, NKPD1, ZFP64, AKAP1, RHOV, PGAP6, ZNF57, NOPCHAP1, RIMBP2, TSPAN7, DNAAF9, PTPRT, NDN, CARMIL3, HSP90B1, MEGF8, PRMT5, BIRC2, CCDC91, KCNS1, SPRED3, COPS2, BRMS1L, UBE3B, DBNDD1, PGS1, KLK10, LSM14B, IER2, EPS15L1, ZMYM3, UBFD1, FTO, LRRC37A, CACNG5, PLA2G15, SLC23A2, ADNP, GUCY1A2, PANX2, CEP126, RSPH14, RASD2, ATL1, BMAL2, CLP1, PRR19, CBX4, TXNDC16, VAMP2, SBNO1, TLCD3B, MEIS2, GTPBP3, UNC119, ABCC8, MYO15A, FGF13, WDR4, ZNF668, EPN1, LIN52, CDCA5, JAG2, DESI1, MAP3K14, DPH1, ZDHHC22, ARPP19, ZNF526, SH3KBP1
Column: elife-70779-fig8-data2.xlsx-Raw_enrichment_results-Unnamed_803
Caption: of the adjusted p-value of each term. See also Figure 8—source data 1 and **Figure 8—source data 2**  Enrichment results of the genes in the consensus module (colored ‘turquoise’)

Genes (252): DGAT2, DOC2B, TUBG1, AVP, MAP7D2, BRCC3, PJA1, KAT7, ZDHHC5, CDC6, SRC, DDX28, TMTC1, ZC4H2, RHOT1, DCTN5, GLT8D2, HSDL1, SCEL, RYR1, PLK5, ZNF74, GNRH2, SLC7A4, CPNE6, CACNG4, DENND5B, ZNF830, ZFYVE1, SLC7A6, KATNAL1, GNG3, PSMD7, PI4K2A, ARL17A, ANKRD34C, RPGRIP1L, METTL22, ZFR2, UTP4, BIRC2, PPEF1, FTSJ1, PIK3R2, FGF13, ADSL, CACNA1A, G6PD, RIC8B, EFCAB5, LRRN4CL, DKC1, NUDT14, NGB, CABLES2, ST8SIA5, ARMC7, KCNN1, GNG13, ARIH1, CDH24, MATK, ZNF681, FBXO34, LDOC1, CTU2, BRSK1, LIN52, ARSF, OPA3, TOM1L1, RBM11, FAM110A, YPEL1, OBI1, FAM174B, PTPRM, CALCA, FASN, ATP6AP2, GNB5, CHRDL2, ZNF582, SPRED1, ZNF875, CKMT1A, ZNF653, TDRD9, CPNE7, VPS51, SYNDIG1L, ARHGDIA, ZNF468, SGSM2, DNAAF9, GIT2, WFDC2, PDYN, CCDC47, CBLN4, PLD6, LRRC37A3, PKMYT1, NEUROD2, MICAL2, USP11, PCSK2, ZCCHC18, ZNF845, GRIK5, RHOXF1, MEI1, ABCD2, NDEL1, JPH4, SACK1G, MAPRE2, GLTPD2, NUDT4, PRSS8, LCTL, FAM161B, ALKBH5, ADNP2, TBC1D25, PPP1R37, NFE2L1, LINGO1, MINK1, ZNF416, CDS2, DHDH, ARF3, C19orf12, RIMBP2, MAPK3, SMIM10L2A, RTL6, CDKN3, SP6, SEC23A, VPS18, HDX, PKNOX1, SYT1, MAP1LC3A, BCR, IGLON5, GALK2, CCNE1, CCDC92, PSMD11, NIPA2, BTBD6, RTL5, SEPTIN3, SLC35E4, DCLRE1A, MED26, SPATA2, ZNF77, WNT5B, TIMP2, SHROOM2, RIMS4, IRF2BPL, CS, FOXRED2, MRPL42, TMEM145, TMEM266, SRSF6, KCTD13, DESI1, NIN, CTIF, HECTD4, WDR88, ABCG4, RTN4R, KCNG1, STXBP6, MNT, TERF2, MOCS3, SIM2, FAM222B, CORO7, KLK5, ATP23, SBF1, LRRC55, BLOC1S3, NONO, ZNF615, GPR162, ADNP, ACSL4, GPR137C, RALBP1, LTBP4, PCDH8, TLK2, PHLDB3, CRHR1, PDGFD, PIGQ, MTMR4, TMX3, RABGGTA, TSC22D3, UNC13A, MMP17, SUDS3, IFT38, ARHGAP35, APPBP2, ADISSP, TTC39C, ACAD8, C12orf75, AFG2B, TNFRSF13C, TMED8, ALKBH8, ZNF470, PTPRO, CES5A, STMN3, SLX9, KCNC1, KLHL42, KCNH4, YPEL2, MAP6, SNURF, EPOP, DOK5, RANGRF, MDGA2, ARMCX1, SLC5A2, MYADM, UNC13C, GSK3A, CAMKK1, ZBTB7A, SGSH, TMEM25, PRKACA, UBL3, TRPC6
Column: elife-70779-fig8-data2.xlsx-Raw_enrichment_results-Unnamed_804
Caption: of the adjusted p-value of each term. See also Figure 8—source data 1 and **Figure 8—source data 2**  Enrichment results of the genes in the consensus module (colored ‘turquoise’)

Genes (253): ADISSP, COQ6, ARCN1, HAP1, RTN4RL2, TNFRSF13C, NOVA1, CSNK1D, NUP50, GID8, HNRNPL, OSBP2, BBS4, NRIP1, LHB, BSCL2, TPBGL, RAE1, EIF1AX, ZSWIM4, AFF2, AAGAB, TMED8, MNT, PCDH20, UBE2G1, SLC9A6, DHRS13, INSC, PORCN, CAPRIN2, CEP126, DYRK1A, RRP7A, ZNF48, PDGFD, ZFP90, PRSS36, EVPL, SLX4, ANKRD27, SERGEF, FTO, PPM1E, GNPNAT1, TP53RK, ZNF570, TRUB1, DYM, ARSG, SHANK3, SLC2A13, FRMPD3, TLK2, TOMM34, TUBG2, LDOC1, SAMD15, NDEL1, MAP1S, SMIM17, LRRC37A, P3H3, CRABP1, NDFIP2, DKC1, PPP2R1A, MPP1, RHBDL3, KLK10, RPH3A, PTHLH, DOK6, MAPK1, GABRB3, CACNG8, ZNF878, SPATA2L, WDR76, RCVRN, ADARB1, CACNG4, TMEM255A, P2RX5, LIN7A, NIP7, AVPI1, SREBF2, IL11, PPP1R3E, HLF, GLB1L3, ASPG, NFE2L1, TMX4, ZNF526, CLDN6, GNAO1, BTBD18, ZNF575, ADGRL1, RAB12, SLC26A11, LTBP2, ALDH1A2, TP53AIP1, PDHA1, NOP9, USP7, CIC, TLE6, DHRS2, GDAP1L1, DNAJC5, CACNA1H, MINK1, RSPO4, CRIP2, AR, MCHR1, ZNF667, ZFR2, ATP9A, DHX40, VSIG10L, MIP, ABTB3, RAB40C, REXO1, SLC35F4, SLC24A3, ZNF711, ESRP2, MAST3, SYNDIG1L, ANKRD24, PCSK1N, C2CD4C, ITGA3, GLG1, ABHD12B, TTC9C, SLC2A11, CTIF, OBI1, CABYR, ATCAY, UBE2L3, KATNAL1, PEAK1, ELMOD1, CCNE1, LIG3, PLEKHA5, ZNF845, CIPC, TRAPPC6B, WNT11, NALF2, PRKCG, ATP2A2, SLC6A4, SLC30A4, NSF, ARMCX3, MED9, CDIP1, PAK3, AP5S1, BCAS4, MAFG, SLC16A7, LRRC28, CANT1, TSHZ2, MLX, PDE4C, MINAR1, OCEL1, PSMD3, DNAAF2, LASP1, DCAF11, DOC2A, CASK, CHAC1, STK35, MEGF8, VSTM2B, GRIA4, VAPA, EGLN2, ZNHIT2, UBOX5, CACNG5, GCH1, NTN4, C17orf107, STS, NKPD1, NPAS1, PABPC1L2B, MRPL42, SRRM4, MMP17, MYO5A, EXOC3L2, CDT1, SCARF2, TUBGCP5, ACE, NNAT, LZTS3, QPCTL, DGAT2, ZIK1, ZNF41, GGT7, MIEF2, TSLIG3B, ZNF267, UBE2L5, TMLHE, MOCS3, PSMD12, FLOT2, INO80C, CDK5R1, UBE2Z, RIOX1, TXNRD1, MSL3, AMN1, B9D1, CHP2, BTBD6, BMAL1, PDXK, MEAK7, NUAK1, LRP3, CACNG2, RPH3AL, ACSL4, U2AF1, NHSL2, ULK1, SLC27A2, NOB1, DDN, FBXL14, RNF26, ZNF74
Column: elife-70779-fig8-data2.xlsx-Raw_enrichment_results-Unnamed_805
Caption: of the adjusted p-value of each term. See also Figure 8—source data 1 and **Figure 8—source data 2**  Enrichment results of the genes in the consensus module (colored ‘turquoise’)

Genes (248): TEDC1, LTBP2, CAMTA2, TDRD12, SHROOM2, SHC2, RRP1B, KLHL22, NTN4, PANK2, GVQW3, C19orf12, RPRML, C11orf58, NAA20, BIRC2, EXOSC6, PHOSPHO1, NYNRIN, ZNF563, CDC25B, TVP23B, SPRYD4, TRIM69, DIAPH2, ZDHHC22, CDK16, CNKSR2, AMFR, ZFP64, DNAAF9, MSL1, GMPR2, ZNF512B, CDH3, NDFIP2, CACNG1, TPSB2, GABRA5, SLITRK4, BEX1, BTBD10, FBXO27, LDHC, ZFP91, PPFIA2, SPNS2, CRIP2, PABPC1L2B, CNTN1, GSK3A, DMWD, ADNP, GSS, RHBDL1, B9D2, AHSA1, SLC12A1, SIRAL2, SH3KBP1, BBC3, ZNF134, LYSMD4, LIN7B, WNT11, ATCAY, KLF16, PABPC1L2A, KCNB1, ST13, PAFAH1B3, SLC1A6, WNT3, GAS7, RHEBL1, MARK4, SLC35A2, ATRNL1, CMAS, MSANTD4, TLCD3B, GALR2, LRTM2, GPR176, ZNRF1, TMEM223, CIT, SEZ6, GNAZ, SCARB1, PPM1F, ARHGAP32, PLA2G15, GNG3, GABPB1, POLR3B, GNAS, DTX1, TAFA2, LDOC1, SIRPB1, XRCC1, ZNF385C, PACSIN2, KLHL35, HAPSTR1, LIAT1, CARMIL3, ZNF610, TMEM179, TRIM72, MOCOS, DYM, ULK1, PSMD11, COG1, PLCB1, TMEM132E, HSPH1, BICD1, CNFN, CACNG8, ARSL, TMED6, TNFRSF13C, MYH10, FITM2, SYNDIG1L, PEG3, YPEL4, ZNF649, WDHD1, SLC47A1, GNB3, CAMKK1, COCH, VSTM2L, PIGT, CCDC91, UBE2L5, SPRY3, DENND5B, TRIM9, ATP9A, GSE1, TSHZ3, ZNF540, FBXO33, SLC22A17, NUP88, SYN1, LIPC, TP53TG3D, PAK3, LINGO1, CLTC, ZFYVE27, CNTNAP1, RAB40B, FASTKD5, VAPA, HCN4, TMC2, ARSG, GATD3, DDX6, COL6A1, PRDM4, NOTUM, TLE5, DDX10, CYP24A1, PUS1, NETO1, RAB3A, HSFX1, MBOAT7, PDK2, CEMIP, AMDHD1, RETREG3, FRMPD4, ARPP19, UBE2S, USP2, CACNB1, CACNG4, TRPC5, NALF2, NAPG, WDR13, EID3, NMRK2, KLHDC2, BMP4, CHRNA3, KCTD17, TSC22D3, ARMH4, SLITRK1, EEF1A2, NPTX1, SHD, ZFP28, PNMA1, ZMYM3, SEPTIN3, INSL3, MMD, MAP2K5, CHP1, ANAPC7, SAMD15, RAI1, PALM3, SPOP, RAD51D, INPP5J, GPI, CYB561, CAPN1, NF1, RAP1GAP2, USP25, RAB39B, TAF4B, GRIA3, GLB1L2, TRAP1, MYO5B, BABAM1, AREL1, CBFA2T3, GRIA4, ZNF689, CBX8, TRIM37, RAB22A, FANCA, KLHL1, PRKCB, NDN, KCNJ6, CCDC47, ZNF597, SSBP4, MGRN1, ADORA2A
Column: elife-70779-fig8-data2.xlsx-Raw_enrichment_results-Unnamed_806
Caption: of the adjusted p-value of each term. See also Figure 8—source data 1 and **Figure 8—source data 2**  Enrichment results of the genes in the consensus module (colored ‘turquoise’)

Genes (251): ZNF48, CPNE6, IFT38, RPRML, TIGD3, ISM1, UPB1, FBXO34, TGM1, GNG2, GDPD1, AIRE, HTR2C, GPN3, ACSL4, EIF2AK4, ACYP1, PRR19, BICDL1, POLR1G, PSMD12, MSANTD4, PHLDB3, GRIN2A, CD99L2, RPTOR, UBE2I, CEP170B, NOG, IGSF5, CERK, WDR74, SORD, PPP2R1A, MCAT, CYP24A1, DNM1L, COPB1, USP5, MPPE1, DUT, SSTR2, BCR, MADCAM1, AFF2, ESRRB, SYN1, RAPGEFL1, VPS35, GABRG3, FAAP24, PTRH2, VAPB, DOK5, MOCS3, CCNE1, B9D1, ACE, CERS3, ERCC2, MBD1, ATP2A3, TUBG1, LRRC37B, PDXK, TIMM50, SNRPN, PPM1H, GLYR1, CD276, ATRN, DLG3, SIRPA, SKOR1, NMRK2, ZNF28, GVQW3, GLS2, STXBP6, GALNT9, ACTR5, PABPC1L2A, NCR3LG1, NRXN3, DCT, SLC6A15, FSD1, CACNG3, ZNF615, ZFP1, NXPH3, PIM2, LZTS3, TBCD, FBXL16, STX1B, AMN1, TTPAL, MYZAP, SAMD14, SLITRK5, GNAZ, PTGR3, FHOD3, DACT1, POLE, PUS1, KLHL34, ZNF830, INSM1, NPEPPS, DACH1, TLNRD1, MYO5B, ADCY9, TMEM145, NLE1, SPOP, RTF1, RRP7A, EEF2, PTGIS, AP5S1, SAMD10, CCDC86, NIPA2, PDGFD, AMDHD1, SLC41A2, L3MBTL2, SPTY2D1, RCVRN, FXYD7, VCPKMT, MYBBP1A, MMP24OS, DNAJA4, MBOAT7, LIG3, SFRP5, SPATC1L, TTC9C, DPF1, SLC16A2, CBX4, RASGRF1, EIF4ENIF1, NUDT21, CAPN5, ZCCHC12, WFDC2, PCSK1N, RPAIN, B3GLCT, PRPSAP1, LRFN5, DDA1, LILRB5, PRKACA, BRI3BP, CCDC106, RAB37, TTLL1, ELFN2, MAGEC3, SCN4A, THY1, B3GAT1, PRDM10, HSPH1, LYSMD2, DHPS, PTGES3L, RNF24, GNAL, KPNB1, TUBA1B, RHOT1, NLGN4X, SRP54, P2RX5, RIC8B, GID4, MEIS3, MAPK3, ELK1, EDN3, KBTBD3, GDPD5, ZNF410, ZNF778, MAP7D2, C11orf87, VPS53, DDX54, NONO, TEDC1, PRMT7, PDE4C, ELL, AKAP8, NCAM2, SLC17A7, DEDD2, CACNA1C, KAT7, TERF2, SCO1, CLP1, LYPD5, TANGO6, GFRA1, ZNF671, DCAF12L2, KCTD1, ZNF772, RORA, ST8SIA1, CDKN3, AKAP10, TDRD12, C16orf95, SPIRE2, ZNF304, CSNK1G2, PYDC1, PPHLN1, NOP56, FZR1, TMLHE, MYPOP, AARS1, MSL3, TMTC1, CSTF2, TMEM63C, PRPS2, PI4KA, AP1G2, SLC37A4, LTBP2, ELK3, AHSA1, WSCD2, KCNH4, GIT1, FBXL20, RAC3, KCNN1, ZFP3, STMN3
Column: elife-70779-fig8-data2.xlsx-Raw_enrichment_results-Unnamed_807
Caption: of the adjusted p-value of each term. See also Figure 8—source data 1 and **Figure 8—source data 2**  Enrichment results of the genes in the consensus module (colored ‘turquoise’)

Genes (246): YARS2, ST3GAL2, ZKSCAN2, DAAM1, MPP3, CA4, HCN2, ATP6V0A1, SERINC3, AREL1, APP, RITA1, FLRT2, BCR, PUS7L, TLN2, MPPE1, PANK2, AFG3L2, PGAP3, ZDHHC5, ADPRM, AASDHPPT, INSYN1, TMEM185A, ARHGAP44, ZMYM3, ITPKA, NOVA2, RABGGTA, DNAJC5, PAK3, TSPAN19, TMOD2, TRMT2B, FKBP4, GPATCH1, ELK3, ZDHHC15, FADS6, UBE2O, GEMIN4, PPP2R1A, CRABP1, POLE, JPH4, RANGAP1, HYOU1, TASP1, PIK3R2, ORC6, FTSJ1, FBXL19, SLC35F4, MAGEE1, GRIK4, CDC6, NAPB, CDH2, RAB35, QTGAL, PDYN, SNURF, GTPBP3, ZNF222, PIM2, USP9Y, ZNF468, KBTBD3, AHNAK2, FAM161B, PRMT1, DUS1L, ZFP64, PNMA6A, ALOX15, SPMIP5, NLRC3, ABTB3, TTLL12, ZNF610, NGB, KCNH6, MSANTD4, YWHAH, LSM14B, DNAAF9, TMEM145, ADGRL1, PCNT, POLR1G, TXNDC16, AACS, KL, TRAPPC2, NHSL2, CDK17, TBKBP1, IGSF22, PROSER3, FOSB, TAFA5, ZNF575, PDK2, MDGA2, ZBTB7A, PPP1R16B, OGFOD1, RGS9, MBD2, RASL10B, PPP1R9B, BTBD2, RHBDL3, ALDH1A2, MZT1, IL13RA2, DPY19L2, SULT4A1, SLC2A11, NAPA, SART3, CIPC, KPNA2, BICD1, INSM2, ADISSP, EPN1, PRPF19, RNF112, GALNT9, MBD1, SPAG4, NOPCHAP1, SLC6A4, ATF7IP2, NPEPPS, B3GLCT, USP22, ZCCHC18, PAK1, RUNDC1, CATSPERG, NOB1, MEX3B, DISP2, SERPIND1, UNKL, GSK3A, CDKL1, APLP2, TUBGCP5, DDX3Y, MFSD12, CAMKK1, ADAT1, FAM216A, DCAF11, LIG3, TBC1D16, SMPD3, METTL22, INSC, HAS3, ZNF814, PDXP, GCH1, MPND, CFAP410, ZNF416, TCF25, FRMPD4, CELF4, ALKBH1, CORO7, GRIA4, DOK5, WIZ, DLGAP1, TSHZ3, KLHL26, SPOP, LENG9, ENO2, PRDM15, CHRM1, CBLN4, SSBP4, SELENOV, CAPN5, MAP6, GOLGA7B, PACSIN2, COG1, ADRA1D, KAT7, ASB7, YPEL2, OTUD5, DGKE, CPNE7, KCNJ11, DRG2, DZIP1, ZNF843, PGAM5, MEGF8, COPS2, CAPRIN2, SEPTIN6, FBXW9, ZNF48, GNG13, DUOX2, SLC25A45, STS, BAIAP2, TCEA2, EIF1AX, CORO2B, C2CD5, IRF2BPL, FAAP24, AIRE, CTSA, MBTPS2, SNAP29, GNAS, PITPNM3, IQSEC3, PTGES3, ANKRD34C, PRPH, ARHGAP20, SGSM1, RAD51D, FBXO31, NOVA1, SMARCA1, ZNF668, B4GALT5, KCNG2, AVP, TMEM223, PSMD11, ENTREP2
Column: elife-70779-fig8-data2.xlsx-Raw_enrichment_results-Unnamed_808
Caption: of the adjusted p-value of each term. See also Figure 8—source data 1 and **Figure 8—source data 2**  Enrichment results of the genes in the consensus module (colored ‘turquoise’)

Genes (250): SP6, ACYP1, KITLG, RNF152, ATRN, UTY, AASDHPPT, SYNDIG1, TMEM200C, EXOSC6, ITGA3, SUGP2, AKAP1, VAT1L, SEH1L, DENND5B, NIN, PPTC7, GABRB3, AFG3L2, ITFG2, MRPL10, PPP5C, NLRP2, TMED3, FASN, TMEM132A, SUMO3, TPM1, ALG12, C11orf58, TMEM97, DPAGT1, KIAA0753, SIK2, AP2B1, OPRL1, RTN3, TUBA8, TMEM117, ATP2A3, ZNF528, SLC23A2, JAG2, SIRT4, WDR74, ADNP, HS6ST3, TRPC5, TNPO2, PRIM1, CFAP410, CDK17, CLSTN3, STX1B, KLF5, RFPL2, CACNG5, ZC3H7B, ANKLE2, MPPED1, JKAMP, ZDHHC22, ARSG, RAB37, DTWD1, PSMD3, CDIP1, PVALEF, ADAMTS8, GRK3, GLOD4, ELAC2, HSPA12A, MAP1S, ZNF610, CIC, TMEM132D, SS18L1, TMED8, SHROOM2, SLC7A4, NDUFAF5, JPH3, BAHD1, BCAT1, CLCN7, PGAM5, UBXN6, BTBD18, PGK1, NUP93, ANKRD27, RADX, WDHD1, XYLT2, ZIK1, COQ6, GGNBP2, POLRMT, STK35, SMIM17, XRCC1, RALGAPA1, RHOXF1, LRP3, PRDM4, OTUD5, USP7, PAK1, RAB3A, APAF1, ARMH4, ZFP90, GP6, CRTAC1, MBD2, KICS2, MAGEE1, QPCTL, STOML1, NOP9, PLBD2, LEO1, DHX40, ZSCAN1, TMEM132B, WDR44, ATP2B3, CIPC, ABCC8, HSFX1, ANKRD24, GALC, KLHL34, CDC25B, SHD, RTL5, ERC1, NRXN3, NBR1, PHLDB3, POLE, CYGB, CYP24A1, SPATS2, RUSF1, SPATA2L, PTPRT, KCND1, TRAPPC2, RAE1, VAC14, DNM1L, MAGEL2, GLTPD2, NSMCE3, MYADM, B4GALT6, MC1R, NETO2, ZNF223, RTN2, DGAT2, PPP1R9B, HAP1, KBTBD3, COCH, CARMIL3, PKP2, CD99L2, SLX4, EFL1, SGSH, PIP5K1C, GPR137C, MSANTD4, NLE1, RORA, KPNB1, TRIM72, LRRC37B, ADCYAP1, IPO4, ZSWIM9, ELL, PRNP, SNAP29, CPT1C, JSRP1, GUCY1A2, ARL2BP, CBLN4, KL, MBNL2, SLC12A5, TM2D3, PKIG, HS3ST4, TFF3, APPBP2, SLC47A1, NBEA, ZNF689, AP1M1, NDN, TBCEL, GH1, GPATCH1, GLA, LZTS3, PDK3, CACNA1H, CDK5R1, ADAMTS5, AP1S2, PTPN5, MAP2K4, AQP11, GGN, AFG2B, NIP7, ALKBH5, CLEC16A, LTK, RBM12, EDN3, NONO, ADORA2A, COASY, AURKA, MEGF8, ADNP2, KIRREL2, KLHDC2, TTLL12, C12orf75, LSM12, TCEA2, SCYL1, PORCN, GCAT, OCRL, PNPLA5, KCTD2, ARK2N, DYRK1B, AKAP8, CORO1C, CHRNA5
Column: elife-70779-fig8-data2.xlsx-Raw_enrichment_results-Unnamed_809
Caption: of the adjusted p-value of each term. See also Figure 8—source data 1 and **Figure 8—source data 2**  Enrichment results of the genes in the consensus module (colored ‘turquoise’)

Genes (253): RTN1, PNMA8A, NELL2, PNPLA3, SEH1L, DIAPH2, CHRM1, PPP1R9B, TOX2, TEF, TMEM191C, KCNG1, NYNRIN, LRP3, GNPNAT1, ST8SIA3, MAPK8IP3, GRK3, UBE2G1, SYNDIG1L, ZNF551, BAIAP2L2, NCR3LG1, CLCN4, GMPR2, ARHGAP44, CABP1, RNF128, CTU2, XPNPEP2, AP1S2, CDYL2, MIEF2, TPTE2, CDH22, SPRING1, WNT11, BCAS3, NUDT14, CACNG4, FDXACB1, DOK5, KCNC1, RAB22A, MLX, ANKS1B, SLC2A14, CDH3, TMEM132E, MGRN1, TLN2, TDRD12, DHRS11, CSNK1D, SPRED3, G6PC3, ARL2BP, SVOP, SDR9C7, SLC30A4, LARGE1, CCT8, PNPO, AQP11, COX10, RAP2A, EPB41L3, DLG4, WSCD2, ZNF780B, CHRNA7, FADS6, RAPGEFL1, ARMC6, CITED1, ZFTA, ALKBH8, CACNG8, SSTR2, AARS1, XPOT, ARK2C, SHD, FGF22, MTMR4, PDZD8, ACLY, CPNE6, SC5D, NDN, TMEM63C, FLRT2, ZNF711, AKAP10, KCNN1, LOC122526780, ADISSP, MINK1, AMN1, TBC1D25, ESRRB, TJP3, ZNF534, BEX5, RASL10B, VMA12, SLC27A2, EPS15L1, RHNO1, ZNF223, MXRA7, UCHL3, MPPED1, ZDHHC13, CCDC120, KIF21A, ZNF668, TNFRSF11A, KRAS, ASIC2, ARMC7, PANK2, RMI2, SNX32, RPUSD2, DCLK1, AP2A1, C2CD2L, RNMT, ZFP91, APAF1, BRMS1L, XYLT2, ACOT9, EBP, KLHL13, UPB1, SYNGR4, MOV10L1, THRSP, CPEB1, NUAK1, VCPKMT, CUX2, OPA3, MAPK1, CDS2, NBEA, LINGO3, DUSP3, ZNF528, SBK1, DMWD, LOC102724594, PHLDB3, C2CD4C, SSBP4, KBTBD3, MINAR1, CD99L2, DACT1, GABRQ, TRPM2, STRN3, RGS9, YWHAB, PGAM5, PDK2, NUDT4, SP6, ARHGDIG, ARHGDIA, TUBB3, RHOT1, AASDHPPT, GUCY1A2, ARHGAP28, RBBP7, FANCA, MRM3, SLX9, FSD1, GLCE, TMEM132C, REX1BD, ZNF235, TMEM255A, LSM14B, WNT5B, CHRNA3, DDRGK1, PAFAH1B3, KCNH3, EPN3, PNCK, MAPK6, ITFG1, PHF20, RTBDN, LRFN3, PGRMC1, PYDC1, FBXL19, CX3CL1, PEG3, GPI, PTRH2, C17orf107, SLC23A2, SULT4A1, ISLR2, KCND1, WIZ, TTC8, TRAP1, ENTPD6, TMC2, RDH13, DGCR6, RAE1, ZDHHC22, ZSCAN18, SLC26A11, MAPRE2, CNNM1, GABRA5, CALB2, OPCML, FBXO34, SAMD15, ABHD12B, TSPAN7, NHSL2, UBE2I, SLC37A1, SEMA6B, HRH3, GABRB3, RIMBP2, AP2B1, ZNF575, RPAP1, TP53TG3D, CSTF1, YARS2, TERF2, HAPSTR1, ASPHD2, CD6, SYT5, CA12, ANKLE2, MACROD2
Column: elife-70779-fig8-data2.xlsx-Raw_enrichment_results-Unnamed_810
Caption: of the adjusted p-value of each term. See also Figure 8—source data 1 and **Figure 8—source data 2**  Enrichment results of the genes in the consensus module (colored ‘turquoise’)

Paper: PMC9005191 (part 78 of 167)
